Paper: PMC4224392
Source: Rummagene, which extracts columns of genes from supplementary tables. Genes are given as human symbols even where the study used another organism, and not in the table's order.

Column: pone.0111405.s002.xlsx-Table_S1-Unnamed_0
Caption: samples than in the Th2 samples analyzed in this study, which are shown in **Table S1**  Th1-dominant genes. These genes met the following criteria: average signal intensity of >200 in Th1 samples, signal intensity is >2-fold higher in Th1 samples than in Th2 samples, and the p value of paired Student's t test is <0.05 in the comparison of signal intensity between the Th1 and Th2 cells.(XLSX)  Click here for additional data file
Genes (76): ABCB1, ABTB3, ACY1, ADGRG5, ADRB2, ALYREF, APOBEC3H, ARAP3, ARMC7, CACNA2D2, CCL5, CCR2, CD300A, CFH, CHST12, CST7, CTSB, CTSW, CXCR3, DECR2, DHRS3, DPP7, DUSP2, EDARADD, EOMES, EXOSC2, FOXO3, GALE, GIMAP1, GNLY, GZMA, GZMH, GZMK, HAVCR2, HELZ, IFI35, IFI6, IFNG, IGFBP3, IL15, IL18RAP, ISG20L2, KIAA1671, KLRG1, LAG3, LUZP1, LYAR, MAP3K6, MAP3K8, MCOLN1, MED1, MVB12B, NEO1, NKG7, OBSCN, PCSK5, PLAC8, PLEK, PPP2R2B, PSEN2, PTPRM, PWWP2B, RHBDF2, RHOC, RPL27A, RRAGD, SAMD3, SLC49A3, ST3GAL1, STOM, TARP, TENT5A, TNFRSF10A, WNT10B, YARS1, ZDHHC14

Column: pone.0111405.s003.xlsx-Table_S2-Unnamed_0
Caption: samples than in the Th1 samples analyzed in this study, which are shown in **Table S2**  Th2-dominant genes. These genes met the following criteria: average signal intensity of >200 in Th2 samples, signal intensity is >2-fold higher in Th2 cells than in Th1 cells, and the p value of paired Student's t test is <0.05 in the comparison of signal intensity between the Th1 and Th2 cells.(XLSX)  Click here for additional data file
Genes (35): ANKRD55, CAMSAP2, CAMTA1, CDCA7, CMTM6, CNTNAP1, E2F2, F5, FHIT, HACD1, ICA1, IL17RB, LMNA, LPAR6, MYH10, NET1, NRAS, OSBPL1A, PDP1, PI16, PIGN, PUS7, RAP2A, SLC10A7, SMC4, STAM, SUSD4, TMEM200A, TMEM44, TRIB2, TUFT1, WDR12, ZDHHC23, ZFP28, ZFP37
